Paper: PMC9925440
Source: Rummagene, which extracts columns of genes from supplementary tables. Genes are given as human symbols even where the study used another organism, and not in the table's order.

Column: 41598_2022_27039_MOESM1_ESM.docx-0-Gene
Caption: 2 erasers, were identified by previous studies, and these genes are shown in Table **S1**  Supplementary Table S1
Genes (26): ALKBH5 CBLL1 ELAVL1 FMR1 FTO HNRNPA2B1 HNRNPC IGF2BP1 IGFBP1 IGFBP2 IGFBP3 LRPPRC METTL14 METTL16 METTL3 RBM15 RBM15B RBMX VIRMA WTAP YTHDC1 YTHDC2 YTHDF1 YTHDF2 YTHDF3 ZC3H13
